Paper: PMC13739165
Gene lists read by software from the paper's tables and supplementary files (Rummagene). Names were converted to human gene symbols, whatever the organism studied; row order is not kept.

Column: v1.xml-Table_1-Gene_syndrome
Genes (12): BRCA1, BRCA2, ATM, RAD51D, BRIP1, PMS2, SMARCA4, DICER1, MLH1, MSH6, PALB2, RAD51C
